Paper: PMC11697600
Gene lists read by software from the paper's tables and supplementary files (Rummagene). Names were converted to human gene symbols, whatever the organism studied; row order is not kept.

Column: fonc-14-1508715.nxml-Table_1-Gene
Genes (10): CREBBP CTNNB1 DCN GNAQ HDAC1 MAPK14 NR3C1 PIK3R1 PRKACA STAT3
